Paper: PMC4685035
Gene lists read by software from the paper's tables and supplementary files (Rummagene). Names were converted to human gene symbols, whatever the organism studied; row order is not kept.

Column: v1.xml-Table_1-Gene_symbol
Genes (12): BTBD8, CWC15, GBF1, CATSPER2, TTLL13, APOH, OSTN, RNF17, E2F1, HRH2, PPARGC1A, PPP1R3C
